Paper: PMC3317654
Gene lists read by software from the paper's tables and supplementary files (Rummagene). Names were converted to human gene symbols, whatever the organism studied; row order is not kept.

Column: pone.0032875.s007.xls-Sheet1-Axolotl_Gene_ID
Caption: laminin beta 1 (Lamb1), laminin gamma 1 (Lamc1), which together form the protein laminin-111 (**Table S1**)  Axolotl gene identifications based on first homologous human gene hit in BLAST. Expression values reflect absolute expression on genechip (max expression value = 30 k; expression values <100 = no expression). N = 4 animals per time point. D0P = day 0 paedomorph, etc. D0M = day 0 metamorph.(XLS)  Click here for additional data file
Genes (19): TIMP4, MMP2, COL4A5, MMP16, MMP19, MMP14, TIMP3, PLAT, MMP1, COL4A1, MMP13, TIMP2, COL4A6, LAMB1, LAMA1, LAMC1, MMP28, MMP9, COL4A2
